Gene lists read by software from the paper's tables and supplementary files (Rummagene). Names were converted to human gene symbols, whatever the organism studied; row order is not kept.

Genes (1236): SERTAD1, KRAS, EIF4EBP1, TNRC6B, TBL2, CAPRIN1, SNAPC2, OPA3, PPIL4, FBXO21, KCNK5, SFT2D1, ZNF584, GTPBP3, FNDC3A, ZNF283, SNX17, BLTP3A, MYO1D, PBRM1, TP53I3, CENPC, MOCS3, PPAT, SLC25A12, RPIA, PIK3CD, GRTP1, OTUB1, SEPTIN7, USP16, CHD9, TOPBP1, GCC2, SGPP1, AP2S1, PTPRJ, TBCK, MSRB1, FAAP24, EIF6, CLCN6, CIAO1, CEP97, RRAGC, YTHDF1, CLK2, VPS11, NDUFAF4, LMBRD2, UBE2E3, TLE2, PPP5C, SAP18, IFT54, TRABD, FIBP, ZBTB43, B4GAT1, ACLY, ESYT2, SESN2, MAD2L1, SH3GL1, HSD17B10, ZNF202, SDHC, XK, RBM14, AGO2, IARS1, ENDOD1, USP7, DPH7, ZNF696, NCAM2, CCNL2, MTPN, DDX18, ZNF672, SCUBE3, ZNF792, MT-ATP8, STING1, NDUFAF6, CHD4, CHTOP, MPLKIP, RPL35, MAP3K11, C18orf54, GTPBP1, DHTKD1, KLHDC4, PCYOX1, STAT5B, GTF2F1, PPP2R5A, DECR1, SEPHS2, SEPTIN9, GNB1, CBX4, SLC2A1, MTF2, CBX6, SHLD2, PRMT1, PITHD1, IVNS1ABP, PUS1, JUP, PABPC1L, NF1, MCRIP1, FOXO4, RPL12, SSB, RNF187, MAPK6, IGSF3, HINT3, REEP6, UBN1, VPS13A, IGF1R, RSPH3, BUB3, SEC62, SERPINF1, PRMT7, LYPLA2, RPS27, DPY19L3, MICAL2, RRP12, BTBD7, PCED1A, CTU2, MCCC1, TMX3, SUSD6, MRPL30, SOCS5, WWP1, AP3M1, ARPC5L, TTC17, RPS4X, BMS1, CILP2, ACBD6, RBM10, ARL5B, FBXO22, SFXN5, OCEL1, GOLT1B, TMEM131, GPR3, ATXN7L1, LYPLA1, TENT4B, CR1L, NCOA6, KLHL22, ABHD17A, POLR2C, PPP1R3C, DHRS7B, MRPS23, NUP37, RRP36, TNFAIP1, NIFK, KIF1A, PHF14, ATXN3, PTGES3, FOXRED2, GNE, SLC48A1, SNRPG, FAM107B, TMEM63B, LCMT2, DNMBP, PSMB2, WIPI2, SLC16A3, OSER1, ATF1, FAM162A, ACBD5, MTMR1, RPS13, LRRFIP2, NUFIP1, NDUFAB1, AURKB, EWSR1, MTHFR, DEDD, CIAPIN1, MBD3, SECISBP2, HMGN1, SPATA33, ABHD5, ELAPOR2, PLPP6, LRRC47, GGA3, SARAF, C12orf76, INPP5F, GORASP1, SUZ12, DNAJC8, COG5, ID1, DMAC2, MXRA7, SLC2A3, SORT1, RABGAP1L, XKR8, USF3, NFE2, STMN1, ZNF197, NCOR1, RPL27A, TMEM161B, CTDSPL2, SMC3, CUL3, STARD3, SYNGR3, SHMT1, CTPS2, RPS20, BCLAF1, CRNKL1, NSL1, CHRAC1, LEPR, MRRF, WHAMM, POGLUT1, YIF1A, PPDPF, PKM, TMBIM6, ATOX1, CLCN3, UQCRQ, CCDC90B, TRIM44, FBXO45, ANAPC1, TBC1D15, RTN3, C19orf53, RETREG3, TMEM182, CHFR, HMBS, TXNDC17, NAA35, SND1, STARD8, WDR55, TEP1, MDH1, PHAX, NFYA, FAM89B, COA5, BTG2, LAMTOR5, HSPH1, HSF2, SNAP47, NIT2, ZNF799, WIPF3, TMEM38B, SKA2, GRWD1, CYBC1, ANAPC4, PXMP2, ZNF512B, SLC39A10, SMAD2, FAF2, FN3KRP, ZRSR2, SLC12A2, LPGAT1, TMEM242, NFE2L1, CEBPZOS, UBAP2L, CPAP, ZBTB40, TFG, CEP104, RBM8A, SAT2, ATG4B, TMEM177, TMCC1, SUCLA2, NME1, RABGAP1, PDCD11, MTA1, PLAGL2, LEMD3, NEMP1, RNF220, PAXX, RPLP1, AASDH, NDUFB6, GMPR2, NAA38, IPO8, PIGT, CBX3, SMAD4, PSMB3, EIF3G, ZDHHC7, EIF3B, DEF8, PPIG, CRELD2, PDLIM1, SNRPB, HAUS8, FUBP3, RSRP1, PSRC1, POMK, GTF2H2C, RPL18A, SLC31A1, RPS15A, MEIOB, AGK, SAR1A, RBM12B, NLN, H2BC11, GINM1, PKP4, ESS2, DDI2, HSP90B1, TUBA1C, ZNF695, TOMM70, WDR13, AURKAIP1, MIS18A, ATP5IF1, BRIP1, KATNBL1, LLPH, PNP, ACBD3, INPP5B, GATC, MAP3K2, MLLT11, OGA, RPL5, MOSPD2, BLVRA, GGNBP2, MIIP, DNAJC7, STON2, VTI1B, CPOX, BATF2, TEX14, ISG20L2, GUK1, KPNA2, PDPK1, MLLT10, DMAP1, TLNRD1, LGALS1, ERP44, BRD9, BCAP29, THAP7, ZNF521, TRAPPC9, PSMD3, DBR1, COPB1, NUF2, CCNG1, OR8B3, WDCP, FTSJ3, SF3B5, MMS19, ARL13B, NSD2, DTNBP1, NENF, NEDD1, RPA3, ARID1A, TMEM238, CNPY3, DNPH1, PPP1R3E, ARHGEF12, ZCCHC17, KBTBD3, C2orf42, DNAJC10, ATP2B1, FAM234A, ACTR2, DUSP14, CEP70, SLC12A9, PNPLA2, PIAS2, DHX9, APOL4, RAP2C, EED, EMC3, SHOC2, SGO1, TPT1, OAT, RRAS, TOP1, R3HDM1, SFXN1, XRN2, ARHGEF1, TRNAU1AP, GTF3A, RUFY1, RNF114, ZFYVE16, PPP1R16A, C5orf24, GYPE, DLG1, HNRNPL, SRFBP1, FAM216A, DNMT3B, POU3F2, PON2, PDXK, DCUN1D4, MRPL1, PGPEP1, RAB11FIP5, CACUL1, ARRDC4, ZNF449, FSBP, MMUT, TBCB, UQCRFS1, CNOT10, CDK7, SLC39A11, ARMC10, HEMGN, EXOC5, CCDC117, FBXL12, CCSAP, NFIC, CCDC71L, CUX1, TMEM263, PIK3CB, SIRAL2, GLMN, MID1, MED28, PTBP2, SNX8, FH, RFC1, NEK4, GTF2H5, TMEM230, UQCRC2, TSPAN17, TRIM28, STX6, ELP6, SHTN1, CYRIB, HNRNPA3, HEBP1, ETNK1, SOCS2, RPS12, CFAP97, PUM2, FOXA2, DOCK3, RPS3A, PWP1, PARP12, TXNRD1, COX5A, TBPL1, SMARCAL1, ATAD1, THOC2, DDX42, VBP1, TRMT44, NFX1, RBM3, POLR3B, HADHB, ASTE1, PRDX2, YEATS2, NRCAM, TIMM50, CALR, PLXNC1, ZNF324, ACSL3, TLK1, UBAC2, PLCL1, BCL2L11, SCFD1, TMEM94, BDP1, UBXN4, SRP54, MRPL15, LNPEP, NCOR2, PLEKHJ1, COPRS, TPM3, MYB, TARS1, RPGR, NDUFAF1, ZNF587, RADIL, ECHS1, NFATC2, MAP2K3, ZNF117, PALM3, BUD23, MTBP, TMEM208, LRRC59, MRPL35, HNRNPA1, HOXC13, RB1, RPS24, CERK, STT3B, USP45, CDC16, SAPCD2, SEH1L, TUBE1, GATA1, RRAGD, POU2F1, UVRAG, RNF34, FNBP1, H2AC20, INAFM1, NSUN3, GIN1, ZKSCAN3, NSRP1, CLCC1, PLEKHB2, TDG, MECOM, GSK3A, OXTR, POLD2, RBL1, TPM4, NCKAP1L, ATP5MC2, BBX, WSB1, MICU2, PPM1N, PAFAH1B2, PELI3, ASAP3, GJB7, TRAPPC13, LRRC40, SNX5, HIGD1A, MRFAP1L1, A1BG, DNAJC12, CFDP1, LEPROTL1, HNRNPU, COPG1, HK2, EXOSC6, RHOC, TTC14, HSPE1, SRSF6, NR2F2, SF3A3, ABCC1, LYL1, MPZL1, LMLN, CLASP1, POLR2I, PHC2, ANGEL2, BRD3, MRPS21, UPF1, CLTC, D2HGDH, LZIC, NUCLEOLIN, C8orf58, SINHCAF, TSEN54, RBMX, RAB11FIP3, CWC27, PIM1, TP53, HSPA4L, SUSD1, GFRA3, PDIA5, EDARADD, BANP, CTTN, PAX9, GATAD2A, ADI1, TEX261, SCMH1, PDCD10, PIAS4, KDM1B, POLR2G, C1orf35, YWHAE, FKBP14, MTCH1, SLC43A2, SDF2, RASSF5, LIG3, PTGR3, NAT10, DMD, GALK2, MORF4L1, H3-3B, TUSC3, ENTPD1, RPA2, ANK1, EIF3F, SLC22A5, MAEA, NFKBIA, USP54, MT-ND1, GTF2A2, ARPC4, MCM3, LONP2, NUTF2, EIF4A2, SOD2, ERICH1, RPL37, ACADM, MTX2, QARS1, ST3GAL2, RAB31, IER5, ZBTB38, PGBD1, EXOC3L2, EEF1E1, EFHC1, IQGAP1, MAPKBP1, EIF4E, FCGBP, RPL7, TBC1D9B, BRI3BP, MED23, RPN2, UBA2, RPL24, SLC25A14, ABCB9, TTC7B, RRAGB, CDC42EP1, CD63, OXSM, ITPR1, RNF213, USP42, ENTREP3, GRK2, CLGN, PNN, TRIM24, GCFC2, ZC3HAV1, ARF3, ARCN1, TMEM126B, HIP1, DCAF7, RPS15, WDTC1, ZNF428, LMNB1, TBC1D22B, ZNF253, PPP2R5D, PIGM, APEH, RPL32, EID1, LCMT1, PAN3, UBE2J2, MED27, ARHGAP5, LNPK, ALDH2, NT5C3B, INSIG1, TPD52L1, ATP5PB, PLA2G12A, PSMC5, TMEM259, CDKN1C, PIH1D1, GAL, SERP1, SASH1, ITSN2, MRPS6, RANBP10, TSLIG3A, VDAC3, MCTS1, AZI2, UBE2M, MRPL3, TMBIM4, EIF1AX, CA13, NECAB3, NELFB, SLC33A1, USP12, EPB41L1, CBFA2T2, CARD9, PAF1, MRPL48, SNRNP48, ABCC5, RCC1, AKT2, VPS26C, RNASEK, FAM76B, CDC42, BACH2, WIPF1, C6orf89, NET1, CKAP2, CCDC186, DYNC1H1, TFCP2, TNPO2, MAP2K5, GOPC, PDCD6IP, TRAPPC4, SEC22C, CUL9, VIRMA, PLEKHM2, TMEM209, PTCD1, DDX28, KNOP1, ATP8B3, MON1A, ASXL1, UPF3A, L3MBTL2, SIRT7, KIF5B, GHITM, SLC25A26, DGCR6L, CDK5RAP2, ARPC1A, LSM6, SEM1, NRARP, BOD1L1, ATP5F1E, EIF3CL, SRP19, MUL1, SPN, PRKCB, NAA60, CISH, ZNF580, METTL16, AGO4, TTC27, RPS25, CCT3, ZNF92, TGIF2, H2AC25, TSN, RPL19, ZNFX1, MIMS2, SRF, CCT8, NUP85, AP4E1, PDCL, MTR, REPS1, COIL, PGAP1, DNM2, CEP135, HYLS1, RMP64, MYCL, PIGBOS1, THEM4, MPHOSPH6, MOB1A, LIAS, DIPK2A, SAC3D1, TUG1, GRHPR, DENND1B, ZNF142, PRUNE1, ZNF768, SH2B3, CD33, UBQLN2, ANP32A, UNC13D, ARL3, MDM4, ST8SIA6, TTC33, NUP50, KCNH2, SLC36A1, RPL41, SPACA6, UFD1, ILF3, HOXB4, VPS72, SETMAR, CIB2, PEX11B, CAB39, UBE2Q2, CXXC1, TYW1, CDC6, NDUFV1, CERS5, PACRGL, SLC9A1, KLK13, DHRS4L2, SRSF1, CROCC, GOLGB1, BPTF, AIRIM, ZCCHC10, SUCLG1, POLR1A, TIMM23, ZNF397, FKBP5, EIF2S3, SHOX2, U2SURP, RHBDD1, BHLHE40, DHRS11, SMU1, ZNF146, HJURP, NCAPH2, MRPS7, PPFIA1, NAA50, CHD6, TRDN, ECSIT, STMP1, C21orf91, TRMT1L, METTL21A, PSAP, NDUFA11, ARLN, PTPRS, LSM7, MEPCE, RPS21, TMEM158, ANKRD10, ZNF124, NAA25, ASH1L, CSGALNACT2, EIF2D, DNAJB11, GTPBP10, PRRC2C, MAST1, CSPP1, MRPS2, SSBP1, ZSWIM6, MCM3AP, IGFBP4, NXF1, PRKCQ, NBPF10, LZTS3, CTCFL, CNP, POLE3, CCDC125, PELI1, PARK7, AZIN1, RNF145, ZNF281, RNASEH1, MCAT, NR2F6, SYCP3, TRIM58, ATP5MG, ATG13, ATXN10, RMDN1, TXNDC16, ZNF891, NCAPH, RNPEPL1, ATPAF2, KIF20B, CUL1, SLC35A2, ABL2, CCNQ, SDF2L1, PHKA2, RPS16, MRPS16, MTA3, MRPL21, CYLD, AVEN, TAGLN2, SLC25A43, GAN, BRK1, KISS1R, ZWINT, GALT, ETF1, FRS2, STK25, MYO19, ACTR5, CD164, SCFD2, CEP55, ADRM1, BCL2L1, NUP58, LRP10, B4GALNT1, ZNF318, STAT5A, FANCA, ADARB1, TRMT5, SRRM2, SLC7A11, FBXO17, CELF1, FAM20B, CLASRP, SLC29A1, CDCA7, ZMYND11, TMEM59, XRCC5, ASAH1, CDYL, PPTC7, NFE2L3, PEDS1, HCFC1, ARHGAP11A, BBC3, RBM38, PTK7, DCBLD2, PCNT, LONRF2, SRRM1, MED25, GFOD2, SMC6, UCHL3, KPNA1, ETFRF1, TAX1BP1, NDUFA9, TMEM147, POP4, SLC2A4RG, LPCAT1, ERLIN1, NCKIPSD, SGSM2, CERS1, KHDC4, BRD8, TXNDC15, GAPVD1, PPP2R5C, RABL6, VDAC1, FARSA, KLHDC8B, AP3M2, IPMK, DNTTIP2, PIK3C3, ZNF721, MPHOSPH9, PRPF38B, PLEKHA4, SMIM19, NPTXR, TBCA, USP1, R3HCC1, TCEAL9, RPS28, GARIN2, CREB3L1, ARIH1, HS3ST3A1, MAFG, LRR1, TAMM41, WDR3, DCUN1D1, GNPNAT1, TYW2, NR1D2, WDR4, SPTBN1, SLC4A7, PRDX3, BCKDHB, PHKB, HDGF, NHLRC4, NDUFAF7, BRCA1, FKBP15, RMND5A, MFAP1, HPCAL1, TMSB4X, DENND6A, FBXO44, KDM7A, HPS4, SEPHS1, TTC9C, SLC12A6, RPL36A, UBALD2, OTUD7B, YWHAZ, GIPC1, MORF4L2, STAR, DCAF8, S100A13, CLUH, CMSS1, SVBP, PPP2CB, SENP7, SACK1G, MBNL2, KIF21B, COX18, ATP6V1D, SIAH2, EBPL, IKBKE, TMBIM1, HNRNPR, SMG6, CORO1C, SMIM10L1, SPATS2, PPM1K, COBLL1, KLHL36, FHOD1, EIF3A, POFUT4, VMA22, G3BP2, RAP1GAP, BCL7A, RPS19BP1, OXA1L, GATAD2B, VMA21, LIN7B, TATDN1, RPS19, ITGB4, NCKAP1, H4C3, BYSL, BRD10, CRCP, HDLBP, SLC41A1, CDS2, DPP9, SH3BGRL, NRDE2, ZNF33A, PPP1R12C, BLVRB, KLHL12, TRAPPC12, MGAT4B, PDIA4, POP1, BTRC, TMTC3, SMG5, KIF11, UBE3B, GALNT2, ESF1, ZNF24, INO80, GTPBP8, DNAJA1, EFNA1, ATP6V1F, LNX1, FHDC1, SART1, DCUN1D5, MCM10, MAT2A, TAOK3, KIF23, CHMP4B
Column: Table_2.xlsx-down-SYMBOL
Caption: up-regulated and 1519 down-regulated, Supplementary Table 1 ; K562: 1521 up-regulated and 1237 down-regulated, **Supplementary Table 2**  Meticrane induced differentially expressed genes in K562  Click here for additional data file

Genes (1521): SRSF11, DISP1, PPP4R3B, ING5, MEIS2, WDR76, GOLGA3, ZNF200, EZR, PWWP2A, PTAR1, PTPRC, OPHN1, ZNF789, ARV1, POLR1C, TMEM260, GULP1, LSM4, HERPUD2, POLRMT, DGAT2, RNPS1, AGAP3, BRIX1, HERC4, CCDC68, TGOLN2, ID3, LIMS1, RNF11, C5orf15, CD81, KLHDC3, CHURC1, ETV1, PMAIP1, UTP6, KDM5A, CHAF1A, B3GAT3, SRSF2, SF3A1, PHF3, ATP6AP1, XPNPEP1, ALG8, CWC25, SDC3, FANCE, NDUFAF2, TRIB3, RPL29, FMO1, KPNA4, BMAL1, TARBP2, GFM1, BTN2A2, THOC1, METTL15, RPL18, RPL38, PSMD10, SELENOK, ATP5F1C, HELQ, SPTBN2, MYO9A, KCTD18, EFCAB11, KIF16B, ZNF263, PLSCR1, DYNLT2B, VPS26B, SELENOS, CDCA5, RPL10A, ELP4, TAF11, EIF1B, TMEM109, BDH2, PHACTR2, KRCC1, SUGP2, BRD3OS, NUDT9, PROSER2, HNRNPK, OFD1, FAM135A, ZNF680, MAD2L2, IRGQ, LRPPRC, CREB1, AGPAT2, NEU3, NUDT4B, RPL30, EMC1, CDKN1B, MTDH, HDHD5, ATL3, YLPM1, CACNB2, DCP2, ECD, SMPD4, TMEM184B, TCAIM, NUDT15, MINDY1, COMMD7, IRF2BP2, ENTR1, EIF2AK4, PSMG1, MINDY3, NME6, ERMAP, NOP53, RNF217, GEMIN5, CCT5, H2BC5, C6orf120, GADD45B, AKIRIN1, FAAP20, SCOC, CSTF2T, VPS36, ST13, CHMP1B, FANCC, CUEDC2, CAPZB, TRIB1, IGSF8, MYH10, RAB11FIP1, AK4, OTUD3, RPS6KA3, PRKDC, SMIM14, POMGNT2, RTRAF, ADD1, RASA4, TMEM256, MZT1, GNPTAB, CLP1, CNTROB, FAM241A, DESI2, SMG7, LSM10, RWDD4, TRA2B, ZBTB44, GMFG, NCOA1, ERI2, YWHAB, TOP2A, FLVCR1, ATG4C, KBTBD6, RBFOX2, CNOT7, SEC63, SMIM30, KDM3A, ZMAT3, PRCC, CTSB, HNRNPM, PLD2, IBTK, THNSL1, C8orf76, PRKCI, LEO1, SPTSSA, GAS2L1, RABEP1, ZNF850, IGF2BP2, MCRIP2, SEC61A1, COX7A2L, TIMM10B, TMEM43, EMC7, TRAM1, ZNG1E, WDR33, VRK1, MLEC, IDH2, POT1, C18orf21, PSMB7, RPS10, ATXN7, CCDC138, ATRX, MAP3K20, ODF2, MAK16, RAB8B, USP30, TRIAP1, RO60, EIF4G1, MED4, ZCCHC9, TENT2, DOK1, MRPS12, SLC25A46, ERI1, SHMT2, APC, GCH1, CS, YME1L1, SYNGR2, ZNF354B, ZC3H13, CENPQ, GLRX5, SAMM50, COX10, ZNF507, TOGARAM1, CUL4B, CLDN15, RAE1, RNASEH2B, ITFG1, PSMD8, IKZF2, PELI2, EIF3I, ATG4A, IER2, TRPV2, CNOT4, KDM6A, VKORC1, BCL2, TMEM143, SYCP2L, GAMT, FKBP1A, ZBTB35, ZNF425, IRAK4, ISOC2, PPP1R15B, TTC21B, DGCR8, DLST, OAF, PSMD11, PSME3, SS18, AP2B1, N4BP3, CHLSN, FIP1L1, PSENEN, KLF10, SH3GLB1, PARS2, WBP2, CAPN7, ZNF473, ZNF592, JADE1, PRPF18, ICE1, DEK, RRM2B, OARD1, EHD1, R3HCC1L, TLE6, MTG1, DLL3, PAICS, HM13, PVR, TEAD3, EIF4G2, TDP1, TJP1, IMPDH1, ABCE1, PRMT2, USP22, CHD7, DHX57, CORO7, TRMT2A, RDH11, C11orf68, ILF2, RNASE1, RAB18, PNMA6A, ZNF436, OSBPL11, ZCRB1, PTPN1, PEA15, UBXN1, MAGEF1, OSBPL9, LAS1L, ZNF644, ZNF621, NOTCH3, EXOSC10, TLE3, FANCG, CCND3, PSMD5, GSKIP, EID2B, SLC37A3, NVL, OGDH, NRIP3, ADD2, SLC22A23, DHCR24, ICOSLG, PYCR2, ASRGL1, SP2, ATP6V0E1, CDC7, RAB5B, AP2A1, GTF3C3, CFL1, DBT, PABPC1, EEA1, SUGT1, SLC35A3, CORO1B, SCAMP3, CIAO2B, CBX1, ATAD2B, CLSPN, THADA, KHDRBS1, MFN2, POLR2J, NFKB1, C9orf85, TMEM50A, NMU, SMCHD1, NEDD8, MRPL37, SUMO1, MTFR1L, ZNF7, SETD4, MRPL28, COX4I1, KIF21A, WIPF2, CATSPER2, NUDT16, H2AC6, GADD45GIP1, AXIN1, SCARB1, ANKRD13C, PIGK, RPF2, TOR1A, HSDL1, RFXAP, IFT46, SMYD3, RFWD3, PICALM, TENT5A, SLC5A6, NCAPG2, OR51B5, TMEM87B, THG1L, ZNF292, SAFB2, SASS6, MTFMT, LSG1, GTF2F2, GATA3, RPL21, CLEC16A, NDRG1, RBCK1, SREK1IP1, CPPED1, SNX1, TXN, PCNX1, HLCS, NKTR, CWC22, ANKIB1, GCLC, EIF3J, TSPAN13, SMIM1, MFSD1, NSD3, RPL31, ATAD2, ADORA2B, CFAP298, TAL1, UBA6, RPL14, KIF3C, FNTA, SETDB2, FOXN3, TAF15, PDIA3, BCL2L13, MINDY2, MTRR, SLC27A2, VEZF1, PLD6, ATP5PD, KPNA6, YTHDF3, NSMCE4A, RPS27A, MYC, SCAPER, MRPL32, ELMOD2, MYL12A, TP53RK, RERE, TPRKB, BAZ1A, SLC25A23, TFE3, MED19, HSD3B7, BCL7C, CEMIP2, HNRNPF, FAR1, MED17, TRIM13, EI24, LTBR, KIF2A, VPS8, APOL6, GET1, EIF3H, ZNF529, SPART, ATP2A2, PDZD8, RPL34, VAT1, LDHA, SPC25, DNA2, GOT1, NDUFB8, SETD1A, COA6, MRPL2, CEP152, PGLS, SMIM7, ZC3H8, TRUB1, MAPDA, POLR2A, SNX9, PHGDH, GOLIM4, GPT2, EPHB6, ERMP1, ACAT1, USP28, TCF3, TIMM8A, RSAD1, BLMH, IDH3G, XPR1, TSLIG3B, PPP2R1A, MBOAT1, ZDHHC14, BCAS2, SLC18B1, CSNK1A1, ZBTB4, DHODH, SMAP1, USP51, LIN52, PELP1, ARMC1, MAPK1, ACVR1B, JADE2, SRSF3, ZNF670, NOL8, CCDC34, MOSPD3, ZFP41, ARRB2, ALG2, AMIGO2, TRIM41, SNRNP35, CPVL, DNAL4, PTPN11, NFIB, TPRA1, ADAT1, ABCC4, MYO3B, RHOQ, ELF1, NSMAF, H2AX, BLOC1S3, PPP3CA, CARS1, PRAME, LYAR, ZYG11A, PAGR1, UBE2K, CYFIP1, KIAA0753, STAT3, METTL8, NAV1, HNRNPH1, LSM8, RAB32, LAMTOR4, PDS5A, TMEM184C, KIDINS220, LUC7L2, STOML2, PRPF38A, ZBTB37, MSX1, CPEB4, FLCN, PPM1H, M6PR, MBTD1, MT-CO2, CREM, ACTR1A, CEBPG, TUBGCP4, MRPL13, MTIF2, POLR2F, FARP2, ATG3, RAN, PIM3, ECH1, ELP2, CDC34, MRPL36, SF3B3, AP1S2, HSPA13, TRA2A, PIK3AP1, METAP1D, CFLAR, BKGD, SLAIN2, HS2ST1, PARPBP, YPEL1, TRAPPC2, MSL1, STAM2, ZNF487, OCIAD1, NRROS, ARMC8, CDK2, MID1IP1, FRMD4A, SCAMP2, ZNF280C, ENSA, AQP3, SLC25A39, AKAP19, CREG1, TASOR2, BPGM, PREPL, RRAGA, CPED1, EBNA1BP2, GGPS1, SLC39A8, PNISR, SNU13, CCT4, HBQ1, ARAF, ME2, ZNF467, MRPL27, HSP90AA1, FAF1, MYL4, AGPAT3, EBAG9, KLHL23, LRBA, CCDC120, EXOSC4, FAM89A, ZNF791, PLEKHA3, UQCC3, EXOSC3, TSTD3P, AKIP1, RBM15B, ZNF48, SDF4, ZNHIT6, NABP1, HIF1A, TIMM13, COPS3, TLN1, CCT2, CUTC, EHBP1L1, COQ4, STX4, RAB21, PTP4A2, KMT2E, GALM, RNF167, CNIH4, SENP8, TMEM14C, TGFB1, SACK1D, FBXL16, CMIP, RSBN1L, MRAP2, SCYL2, COBL, NFKBIB, ENO2, HDAC1, EEF1A1, SLC30A10, KTN1, PTTG1, FN3K, HNRNPA1L3, EIF4H, RPP14, CDC73, METTL2A, SETD1B, IFT25, MFF, TGFBRAP1, NUP210, SCD, KAZN, FMNL3, BMP2K, SRSF5, TNFSF9, JAG2, ZNF280B, TMUB1, DNM1L, RAD51C, PXK, RAB11A, XBP1, CDC42SE2, SMARCD2, STEAP1B, IFRD1, MRGBP, EIF1, NOLC1, DPY19L1, RALBP1, CASP6, FDXR, HAT1, RAC3, CEP85, LETM1, PPM1L, TSC1, SEC23B, SLC27A4, ONECUT3, AIMP2, DDX24, LMNA, GPALPP1, PPP2R2A, ZPR1, TCTN1, UTP4, AIDA, ARHGAP19, CAPN15, PPP1R8, DENND11, CHP1, UBN2, QKI, ANXA4, YPEL5, DERL2, PRPSAP2, BST2, ANAPC11, NAPG, GLUL, RTL6, ERGIC1, SNAP23, RABIF, BRAF, ACTB, CXXC5, FAM120A, TCF12, ODAD4, PITRM1, KANSL3, TMEM150A, DBN1, RALGAPA1, RGS16, PFKP, DENND10, SIAH1, JUN, MPC1, RPS2, HSPA4, DPP7, MED13L, SCN4A, NSFL1C, DUSP28, KCTD20, TMEM223, ZDHHC9, UBXN6, XRCC3, HMBOX1, METAP1, NAA11, FASTK, LACTB, COQ2, SIRT6, FAM168B, CENATAC, ADAT2, SOCS7, BABAM2, USP33, PFN1, MAGEB2, SLC39A14, VMP1, DYRK1B, PCGF5, NUP153, GNB2, CTH, SAMHD1, GLUD1, MRPL14, GRAMD1A, RBBP7, SLC13A3, XPA, DHX32, ZNF274, LYRM2, KIF9, EIPR1, MSL2, KIAA1958, HMMR, ATP5MJ, DGKA, OSBP2, CYB5R1, TTYH3, STARD7, POGZ, AP1AR, VPS35, STXBP5, PHB2, ENAH, LARP1B, WDR5B, DLK1, PIERCE1, LRIF1, SRSF7, REST, RARS1, TANGO6, RPP40, AMMECR1, TRUB2, RAB1A, HSPA5, POLE4, PRR11, OSR2, NAT14, PIGX, NPM1, MRPL51, CDC45, SETX, SLC35F6, BCOR, IFTAP, RNF146, USP9X, ELAC1, IQGAP2, ATP6V1G1, TMED6, MAPK14, MORN1, IMMT, ETV3, MAGED1, ZDHHC5, YBX3, RPL7L1, ATF4, BZW1, MED13, DPY19L4, OAZ1, IFT74, HAUS2, DNAJC19, RBPMS2, UPF3B, OSTC, FDFT1, SENP6, PXMP4, ETFDH, PIERCE2, MRPS25, LRRC8D, ACSL1, COQ5, ZMIZ1, ALG13, CD84, DELE1, DCAF17, WTAP, TMEM33, WRN, NEB, ZNRF3, ADGRL1, HNRNPA2B1, PEPD, MAP4, TMEM181, IGFL2, HS3ST3B1, HNRNPAB, MAPK3, RAB5C, KIF13A, DCAF6, TCP1, DVL3, CAMKMT, RANBP1, AK3, URB2, HSD17B11, GTF3C1, LSM11, STXBP2, NARS2, PTBP3, ZC3H18, NDUFA10, LASP1, PSME1, ZBTB41, NPHP4, VCL, MPP1, GUCD1, CENPW, SERTAD2, NSMCE1, BMI1, STAU2, GLIPR2, ISY1, LRRFIP1, WDR5, FBXO11, SLC41A3, TMEM214, CCDC59, FAH, KPNA3, SPHK1, PATL1, ZNF770, RNF144A, PLEKHG2, PTTG1IP, LTBP1, DCAF10, ATP6V0A1, CCNT1, MIER1, ZNF268, UBR3, OGFOD3, KLHL7, RBM25, GYPC, MOSPD1, KCNK6, RPUSD4, CRY2, TST, FNIP2, TMEM50B, CCDC51, TECR, MYO16, NFYB, MSH3, CCDC69, ZBED5, TATDN2, POGK, TMEM18, TTLL12, MCRS1, SELENOI, CCNC, DSG2, IQCH, ATP5F1D, ACTG1, HBS1L, SPAST, C19orf12, HAPSTR1, ZNF304, RSL24D1, TMF1, RUNX1, DDX21, VAPA, WDR75, KCNJ16, ACADS, ZNRF1, UBA52, GOLPH3, ENO1, PIN1, POGLUT2, C1GALT1, NDC80, PITPNC1, VEZT, GNA13, PSAT1, UBE2D2, PTCD3, ZC3H7B, NMI, TWSG1, ARRB1, PAFAH1B1, FAM133A, TRPM7, NXT2, CDH18, RYBP, OXSR1, PUM3, USP6NL, COA4, SNRPF, RECK, SRP72, MFSD6, MMADHC, ATP6V0B, SON, ROCK1, KIAA2013, NAAA, CRTC1, UBFD1, ZFAND3, SLC52A2, GGA2, HSPA8, TTC32, ST6GALNAC1, ARNT, CARD11, ALG5, SNRPA1, COXFA4, C6orf52, XRCC6, APLP2, PIAS1, DPM2, SF3B2, WASL, HDAC4, NSUN4, CSAG1, GSE1, BUB1, NIBAN1, GXYLT1, CCNI, MARCHF9, YTHDC2, SDHA, ATP1B3, IFT172, DNAJC4, SETD2, AAGAB, SOSTDC1, DEAF1, BRWD3, TRIM14, GPX8, GTF2IRD2B, H1-2, PCM1, PFDN2, LUC7L3, HELLS, ATMIN, CD69, POLE, ARAP3, RIOK3, DCAF11, YRDC, MR1, CLPTM1L, IGBP1, NR2C2AP, RNF141, USP48, ZGRF1, SUPT6H, METTL23, CDC42EP4, MGST3, PGRMC1, GINS1, NDUFB1, DNAI4, PPP3R1, PPA1, ZNF830, ABHD17B, ZNF195, NHERF1, DHRS3, NDUFB9, MOB4, PEX6, SOX4, GNAI3, LMAN2, PAIP1, CD53, DDOST, SH3PXD2A, ABO, C17orf75, HSP90AB1, MAPKAPK5, GDF11, PARG, PRELID2, RAB6A, RHBDD2, PET100, QNG1, DYNC1I2, UGDH, CCPG1, SLC43A1, CEP170, ZFHX2, CDK5RAP1, CELF2, ROMO1, REEP5, AQR, EMC8, ARIH2, TTPAL, EEF1AKMT2, KIF4A, EPCAM, TRDMT1, ABCF3, IPO7, INTU, HADHA, LRRCC1, CENPH, MYO6, NUP155, RAB30, MRPL12, MANEA, ASPSCR1, DPH3, SERPINB9, ITPKC, ADM2, CCNA2, PCNA, SLIT2, RIPK1, SIDT2, BCORL1, GYG2, DYNLRB1, SLC16A1, MRPL34, ARSB, SSRP1, GABARAPL2, SKA1, PPM1A, MARCHF5, CUTA, L3HYPDH, HMGB3, GRB10, PSMA4, MED20, ZFX, TCF15, NMRAL1, CTDP1, GPR160, BRD7, MKS1, DTL, APBB3, CARHSP1, IFNGR1, TRIM56, TCF4, COG3, RTL10, ELOC, CPNE3, TBL1XR1, MECP2, FLNC, LIN54, NOL10, GLA, RECQL4, GORASP2, USP19, SRSF4, KLHL42, CETN2, GOLGA4, MGAT5, GIGYF2, ZNF594, SIRT1, CHCHD7, DDX20, WDR59, ORC6, FZD3, APOL1, PSME2, SLC25A33, RANBP2, TNPO3, C4orf46, UQCR11, TUBB4B, FEM1B, OLA1, TXNDC9, TNFRSF1B, UQCRH, OGFOD1, DNASE2, XPO1, HTR1F, GNB5, AKT1S1, BRD4, GARS1, JAGN1, TNIP2, SLC6A19, CKS1B, MT-CO1, RPS6KA5, EPC2, MYCBP2, NBN, AMPD3, CHEK1, SACK1H, METTL1, PPT1, MAGEA12, GABPA, ABL1, CCDC174, EZH2, CPNE8, MRPL18, BOLA2B, PDHB, PHOSPHO2, FADS1, TRIM7, AIG1, TONSL, ZDHHC21, CHMP2B, FAM220A, ZNF808, RPLP2, GTF2E2, MAGEA3, PHIP, PPFIBP1, B3GNT2, ADNP2, PALM, ARHGEF40, DDIT4, ENTPD4, TRIM38, PCK2, NUP205, CNBP, JAK1, TMEM248, RCN2, UBE2A, ANAPC7, CRADD, STIP1, CDAN1, BTG3, WDR36, AP3S2, HERC1, PER3, MAP3K4, DCTN4, CZIB, PLK1, SLC25A37, ALG9, UGP2, PANK3, SET, LIX1L, CHCHD3, GSTO1, GNAS, GATA2, OTUD4, LTBP4, GOLM2, SIRT5, PRKAR2A, MED10, UGCG, FAHD1, COX5B, EMG1, SMAD7, RASSF7, RWDD1, TUBGCP3, SLC22A31, IKZF5, ECHDC2, ZC3H4, PHACTR4, CBX5, CAPZA2, CREB5, ZNF664, CILK1, COX6C, MAPK8, IPO9, SLC39A9, LHFPL2, KDELR2, PFAS, PPP6R3, CIRBP, MAP1B, TNPO1, GYPA, GPD2, MXD1, HEATR3, SH3BGRL2, PRORP, CCN1, ATAD3A, E2F6, ZNF689, CALCOCO2, AURKA, ABITRAM, LARP7, ATE1, RPL22, DNAJC16, ECT2, TMX2, CTC1, FBXL19, ECHDC1, TBC1D16, MRPS35, FPGT, CTNNBL1, PRPF39, ZNF445, TCF7, DCAF16, SEC11A, MTA2, DDIAS, SDHB, SPA17, ZNF506, EIF5A2, WDR1, TRAK2, RIOX2, SF3B6, FNIP1, RAP1B, UBE2G2, COG7, MIF4GD, MT-ND2, CRYZ, MYDGF, FUOM, BCAT1, CDC40, CCNY, PPCS, TRAF5, BIVM, DENND4A, ZC3H14, SUDS3, PPM1E, DNAJC6, ATP5F1A, COA1, XIAP, FXR1, ATP6V1B2, HHEX, FBXO28, SNX30, SEMA6B, KAT6A, COPS7B, CHST12, SMARCA2, ANKRD28, APH1A, QSER1, DDX5, ELOB, KDELR1, FAAP100, COTL1, RPL6, SWT1, ZBTB25, UROD, EIF3E, MAGI3, CYCS, NUDT5, PDIA6, GMCL1, USP14, AEN, ANPEP, TLCD4, ZNF383, RB1CC1, BCL10, DUS4L-BCAP29, ARID1B, SEC61G, PNO1, CXorf38, GLIS2, TNRC6A, CSNK1D, RPL9, GLB1, TMED10, ZNF280D, NUCB1, NDUFB7, ZFAND1, CEP162, RPL27, POLR2E, SNX12, ATXN2L, SDCCAG8, ZNF148, STAMBP, LCP1, NICOL1, PDSS1, SMARCA4, HSPD1, CAST, TMEM9, SAMSN1, IFT56, TF, AKR1C1, GON7, TUT4, GPBP1
Column: Table_2.xlsx-up-SYMBOL

Genes (35): LMTK2, GALNT1, H2AZ2, ZSCAN21, SPATA9, STK26, TBX1, CENPC, ZNF124, MIB1, TGIF1, KANSL1L, PDE3B, MPO, RHOBTB3, SLC29A4, MBTPS1, AFF2, SLC14A1, ARFGEF1, ZNF445, AKAP9, ANGPTL3, GNB1L, MLYCD, LPO, ADSS2, TRIM6, HES3, FNDC3B, TRIM24, AQP11, HGF, CUX1, SERINC5
Column: Table_4.xlsx-HR_1-gene
Caption: survival relevant genes for AML (high risk genes: n=135 and low risk genes: n=35; **Supplementary Table 4**)  Survival-related genes in AML  Click here for additional data file

Genes (26): G6PD, PLA2G4A, HCLS1, DEDD, FIBP, MLYCD, ETS2, SACK1G, DNAJC8, MRPS16, DCTN2, BLOC1S1, SERINC5, ITPK1, LGALS1, HPS1, ARF3, RAC2, SIPA1, VPS26C, ZNF445, NAXE, MBTPS1, ECHS1, BCKDK, GALNT1
Column: Table_6.xlsx-Overlapping_genes-Leukemia
Caption: n=21 and HCC (low-risk/up-regulated genes: n=1; high-risk/down-regulated genes: n=83) ( Figures 3D, E ; **Supplementary Table 6**)  Overlapping genes between meticrane induced differentially expressed genes and survival-related genes in cancers  Click here for additional data file

Genes (84): TRMU, MTMR2, PCBP2, YTHDF1, GINS1, SLC16A3, GTF3C2, TRNAU1AP, NRDC, EIF2S2, DTYMK, TSEN54, GARS1, DYNC1LI1, GNAI3, TMEM184B, RNF2, LLPH, EWSR1, PPM1G, CDV3, TMEM218, MTARC2, PLK4, CSTF2, MED10, PSMD14, HCCS, GRPEL2, PRKAR2A, MED19, AP4M1, CNOT11, DPH3, PPIH, CBX3, YWHAB, COPS8, CMSS1, NCBP2, RNF8, HJURP, FHL3, NPM1, PTP4A2, MFN1, ZNF544, PRMT3, CBX1, SFN, ANXA5, NAT9, EEF1E1, ARMC10, DDX1, MYCBP, DBF4, PPAT, ANP32B, NOP58, SAE1, SARS1, GTF2H3, BIRC5, CDT1, PSMA1, PRC1, TYW3, PKM, RNF145, RALA, ABCC5, TARS1, YBX1, RBM12, RBM45, LDHA, SNRPB2, SPC25, BAMBI, EXOSC3, PPP1CB, NAT10, SSRP1
Column: Table_6.xlsx-Overlapping_genes-Liver_cancer

Paper: PMC10235775 (part 1 of 3)
